Gene lists read by software from the paper's tables and supplementary files (Rummagene). Names were converted to human gene symbols, whatever the organism studied; row order is not kept.

Genes (5): PPP1R3A GC PC HYCC1 QPCT
Column: 12885_2023_Article_10570.nxml--Cancer_types
Caption: The main characteristics of the studies included are shown in Table **1**  Main characteristics of the studies includedGCCRCECGMCCHCCOCCPC

Paper: PMC9885705
